Paper: PMC3302843
Gene lists read by software from the paper's tables and supplementary files (Rummagene). Names were converted to human gene symbols, whatever the organism studied; row order is not kept.

Column: pone.0033250.s001.doc-0-Unnamed_1
Caption: **Table S1**  Corrected average cycle threshold (Ct) values of hypoxia-associated genes in PCR array following hypoxia or ARSB silencing. (DOC)  Click here for additional data file
Genes (89): ACTB, ADM, AGPAT2, AGTPBP1, ANGPTL4, ARNT2, B2M, BAX, BHLHE40, BIRC5, CA1, CASP1, CAT, CDC42, CHGA, COL1A1, CREBBP, CSTB, CYGB, DAPK3, DCTN2, DR1, ECE1, EEF1A1, ENO1, EP300, EPAS1, EPO, GAPDH, GNA11, GPI, GPX1, HBB, HIF1A, HIF1AN, HIF3A, HK2, HMOX1, HPRT1, HYOU1, IGF2, IGFBP1, IL1A, IL6, IL6ST, IPCEF1, IQGAP1, KAT5, KHSRP, KIT, LCT, LEP, MAN2B1, MOCS3, MT3, MYBL2, NAA10, NOS2, NOTCH1, NPY, NUDT2, PDIA2, PEA15, PLAU, PLOD3, PPARA, PPP2CB, PRKAA1, PRPF40A, PSMB3, PTX3, RARA, RPL13A, RPL28, RPL32, RPS2, RPS7, SAE1, SLC2A1, SLC2A4, SNRNP70, SPTBN1, SUMO2, TH, TST, TUBA4A, UCP2, VEGFA, ZNRD2

Column: pone.0033250.pdf-1-Unnamed_0
Genes (6): COL1A1, HMOX1, IL6, PLAU, PLOD3, PTX3
